Paper: PMC5880219
Source: Rummagene, which extracts columns of genes from supplementary tables. Genes are given as human symbols even where the study used another organism, and not in the table's order.

Column: v1.xml-Table_1-SNP
Genes (15): ABCA4, ABCC9, ALDH1A2, ALDH3B1, ALDH5A1, CES2, CYP1B1, DPYD, NNMT, SLC13A1, SLC22A15, SLC22A3, SLC31A1, SLCO3A1, SULT1C2
